Paper: PMC12230005 (part 6 of 7)
Gene lists read by software from the paper's tables and supplementary files (Rummagene). Names were converted to human gene symbols, whatever the organism studied; row order is not kept.

Column: Table3.xlsx-T-names
Genes (2340): NUDT2, FDPS, TMEM107, PPIL3, RCSD1, TARS3, TMEM147, ANK3, UQCRB, KRTCAP2, CAPNS1, FBXO33, TERF1, KLF10, FOXO1, SS18, RBM26, PNRC1, SH3BGRL3, PGGHG, CDC37, GRIPAP1, ISY1, MBP, MRPL4, FUBP1, DUSP2, SYNCRIP, TTC39B, PCMT1, PABPC4, LENG8, DRAP1, ARAP2, SLC25A5, EXOG, COQ8A, SCAI, CCSER2, PBRM1, SP110, TOPBP1, LY96, SPAG9, PTPRC, RPL37, ALG13, ZFP36, UBE2D3, FOS, TRRAP, CRY2, RFC1, EIF4G3, GARRE1, ATP1A1, AKNA, PTBP3, CHMP3, LST1, RPS27, ARID5A, ZC3H12D, CPNE1, FRYL, CPT2, TNFSF12, MBIP, TRIM73, ACTR10, PAFAH1B3, TUBGCP2, GOLGA3, ZNF567, SRSF5, CHMP7, PRKAG2, ZBTB16, TP53I13, SLK, KLHL15, ZNF22, COL18A1, CNPY3, BTN2A1, RAPGEF1, SLC25A39, RAB14, SURF1, SPEN, STAU1, B3GAT3, PLEKHM2, AKAP9, MPG, ACTR1A, TRAPPC2L, TBCA, SAP30BP, ATP5F1B, ST6GALNAC1, CNEP1R1, TMEM156, IKZF1, RERE, PPA1, SIPA1, PGAP1, AKAP13, HSP90AB1, NIPSNAP2, TCEA2, TPRG1L, EZR, IER2, NDUFV3, LPP, FURIN, STT3B, BTBD6, PHF5A, ADISSP, UBE2G2, PCSK7, TMEM65, DNPH1, PQBP1, GID8, SAMD9, EPSTI1, NBL1, GOLGB1, PIAS2, ATXN7L3B, HEXIM1, BANF1, GPR82, XRRA1, PTGER4, C1GALT1, FLOT1, MFSD11, COX14, PIM3, CTNNBL1, MRPL42, UBE4B, PDE4D, GMFB, HEXD, SLC9A9, UBE4A, BOLA3, MRPS7, HIGD2A, PSMA4, MAN1A2, PRDX2, BATF, LUZP1, EIF3H, IFT57, RPS26, RSRP1, ZNF83, ARHGAP45, KIAA1586, RNASET2, FGFR1OP2, IFI35, LY9, YIPF4, XRN2, TRAK2, C1orf122, TGIF1, PPM1B, TLN1, CD247, NCBP2AS2, STN1, MTCH1, SELENOS, S100A6, MPC2, ZBP1, RABAC1, XBP1, UBE2D2, PCNX1, ING3, AFF4, DCAF11, RETREG1, FBXO6, PPP6R1, SMIM10L1, PEX26, EIF4G2, APLP2, RPS2, LSM6, SMAP2, SBNO2, PROSER1, DOCK11, PSAP, PEX39, SLC38A2, CAMLG, GRK6, ITGB2, TTF2, RAPGEF6, PURB, PUS7L, ERAP2, DAZAP1, BCOR, TBPL1, MYADM, C1orf35, SORL1, MCL1, PHB2, SRSF6, GINM1, ENOSF1, STK38, ETFB, SYAP1, ISG15, TNIP2, ZDHHC2, TFDP1, MAL, H4C3, TRIM13, MIA3, RASGRP1, LAP3, DAXX, FBXW11, YPEL5, SUDS3, STAMBPL1, NDUFA13, IFI44, GALM, GBP5, TLE5, POLR3D, HNRNPUL1, ELOC, RHBDD2, RPL22, FAM89A, METRN, RPS21, INO80, RARA, PPIB, IMPACT, NSA2, HDIP1, CCDC6, APEX1, KLHL24, CTDSPL2, IL2RG, PLEKHB1, ATP6V0E2, TMSB4X, DDX3X, TRAM1, IKZF5, TIPRL, SMC1A, MRPL27, HSBP1L1, GSDMD, RING1, TMIGD2, SRP68, DGCR6L, PLP2, STOML2, RPL32, TCP11L2, MMP24OS, TPI1, ZNF518A, PRP4K, SLC25A33, DIAPH1, SART1, RPUSD2, LYSMD3, BACH2, SLC66A3, INTS10, ARPC1B, S1PR1, TMEM238, FLT3LG, GFUS, TEX264, CD226, PIGT, ANAPC15, KANSL1, NUDC, AATF, ATF7IP2, STX8, TXNL1, RNF103, NDUFA12, NFATC1, SOCS1, ZFAND1, IFRD1, PMAIP1, RPL18, ZFP36L2, SYF2, EHD1, STARD7, TSC22D3, SMARCA2, POLR3GL, SAMD9L, CD96, YWHAG, NUDT1, PUM3, CSGALNACT2, GPAA1, EIF3E, CD7, CEP68, CAMK2D, TMED10, SLC8B1, LTB, SLU7, TBL1XR1, DUT, HELB, ANKRD17, UTY, XPOT, TMEM263, NAA10, PIK3CD, TP53INP1, ARF1, RPL5, RPL38, C9orf78, SAMD1, OXCT1, TMEM33, BPTF, RHOH, CFAP298, MLF2, TINF2, PPP6C, FOXO3, DIDO1, SUPV3L1, MRPL9, DPEP2, PELI1, SREK1, CLP1, UROS, ECHDC2, MED30, RPL10A, REG4, RNF11, ITPKB, PCNP, CRBN, GPATCH4, C19orf25, PTBP2, MT-ND5, TMEM87A, RIOK3, MRPL49, GCC2, MRPL22, HLA-E, FOSL2, ZNF586, PPP1R12A, TAF15, SUMO3, LSR, WNK1, LAMTOR3, IDH2, PLEKHJ1, TMEM126B, RPS18, SOCS4, RPL3, RNF130, PARP9, TMEM131L, USP12, BCAP31, PRKX, INPP4B, CCR7, PTBP1, IFT25, YBEY, JUN, HP1BP3, TXNIP, EI24, DDX17, PBXIP1, GLRX5, PSMD8, SQLE, H1-4, PIGS, NDUFS7, RORA, SSRP1, ACTB, FKBP1A, ZNF37A, TRA2B, BLMH, RPS10, CLEC2D, PPM1K, EPM2AIP1, AKAP8, HABP4, EIF2D, NXT1, PYURF, B3GNT2, TSTD1, GOLPH3, ATP5MC3, MRPL43, VMA21, MXD4, JMJD8, TAX1BP1, FBXW2, SAR1A, PPP4C, BSDC1, MAGEH1, UBAC2, SUZ12, RNF213, PIP4K2A, STK17A, MPC1, SREK1IP1, CFAP68, MAD2L1BP, NOP53, ZNF326, STK17B, HMCES, MTR, MT-ND1, ITGB7, TMEM70, TIMM10, YWHAZ, TANK, IFIT2, TERF2, SON, CLTA, CCDC107, COA1, VMP1, MED27, UBE2Q2, RPL22L1, IFNGR2, LYST, TOP1MT, SDAD1, INTS1, ETFDH, TCOF1, ST3GAL5, CMPK2, ABHD10, RSL24D1, OS9, ZBTB44, ARID1B, ATP6AP2, ARL6IP5, PRKCB, LSP1, JAK3, RNF126, TLK2, RSRC1, PSMC1, PTPRA, CBLL1, GTF2H2, SGK1, COMMD2, SMN1, TMEM219, CUX1, SIL1, ADH5, OSTF1, SLC25A24, TBCC, LRRC23, ZFTRAF1, CCDC25, APBB1, RNF19A, RAB11FIP5, H3-3A, ABLIM1, ABT1, AP2M1, ARL2BP, SOCS3, YTHDF1, MYC, FAF1, GHITM, FGD3, MT-ATP8, POLR2K, FBXW4, HERC4, PPM1A, NCK2, COMT, HSF2, PDAP1, RPS4Y1, ORMDL2, SACS, ATL2, DHPS, LRRFIP1, ABHD3, SLC16A1, NOLC1, RNF157, USP42, RTF2, POLR2D, MTRF1L, SGTB, ITK, PSMD3, UBTF, RALA, CEBPZOS, TRAFD1, SKP1, LAT, CD8A, DNMT1, TXLNG, LMO7, ARCN1, PIP4P1, NEDD8, PPP3CB, ISG20L2, ODF2L, USP15, ABHD17A, FBXO7, AMD1, GTPBP6, PITHD1, IFIT3, NFRKB, UQCRH, KLHDC7B, SMC5, EIF1AY, ARPC5, ZNF688, PAFAH1B2, JPT1, NFE2L1, BIRC2, DGKA, PAK1IP1, GPRIN3, RBM4, N4BP2L1, LARS1, MT2A, LCP1, PRDX5, ZNF84, HCST, SMARCA4, ATG14, RBCK1, ZNF428, MTLN, UBALD2, RPS12, FYN, PRPF4, OAZ1, APOL2, GATAD2A, TYMP, HDAC1, IFITM1, IRF1, MRPS21, ADD3, MICU2, USP47, COX5B, ISG20, COX20, TMEM230, ACADVL, UCP2, EFR3A, PNN, NUP58, GJB6, GIMAP1, TOB1, EIF4A2, DUSP5, RPL39, EIF2AK2, UPF3A, YTHDC2, PNRC2, RNF115, NBN, BORCS7, TMED5, TMEM123, VEZF1, PPP1R14B, ACVR2A, HBS1L, CD83, TBC1D4, GZMM, AASDHPPT, ZNF451, LRP10, STXBP3, ULK2, KCTD20, NHLRC3, OMA1, ZFX, KLHL28, TADA2B, LMAN2, LYRM2, TUBB2A, EMC4, CNN2, USP39, SLC35A3, BCL2, ITM2C, ALPK1, CTBP1, PRKACB, RBM8A, KBTBD2, AHNAK, PHYKPL, PSME1, COX8A, TMC8, TIMM17A, MAML2, SF3A1, IK, SEMA4D, MT-ND6, FSAF1, TMED2, RARS2, H3-3B, TXK, SEPHS2, LIPA, CD81, COX4I1, B2M, POU2F2, NDUFA3, ATIC, SQSTM1, TATDN3, CSTF2T, MED13L, PBDC1, DDX54, KLHL36, FAM89B, CYFIP2, CD2, VAV3, EIF4E, MPZL3, RABL6, NMT1, BIN2, UVRAG, ABHD14B, RFX3, SMARCE1, FHL1, FNIP1, PSMD13, RPL7L1, RAB11B, HPGD, SAFB, LYPLA1, CD3G, SC5D, IQGAP2, MRPL20, PPCS, POLR2F, CLEC11A, MSL3, CNOT1, CCDC14, HSPA8, CHD7, SETD2, MIF, ALOX5AP, DDIT3, PRELID1, GSTK1, NME1, SFMBT1, MORN3, NDUFA11, PDCD5, BAD, REV3L, MYL6, CCNL1, RPS9, ELL2, CDC73, METTL23, VPS28, TXNDC17, RPS8, RPS28, DEF6, DDX42, CORO1B, ARL16, PFN1, C20orf204, CD8B, FAM76B, CKAP2, H1-10, SLFN5, MINDY2, ADPRM, ZNF844, SSBP3, FAU, ATP5MC1, DNAJB2, PSMD14, RHOA, SVBP, AKT1, UQCRQ, TMOD3, GPR171, FUS, SMIM12, ATG2A, THEMIS, TAP2, ANKRD13A, IER5, SSR2, BAZ2B, UGCG, NRBF2, FYB1, SRSF2, GPR155, TRAPPC1, MT-ND3, CMTM8, MACO1, ATMIN, IFI27L2, PARP14, HMGN3, DPM3, ANXA7, RNH1, DCTN1, NCOA1, CAMK4, APBA2, AP1M1, VAMP5, GPSM3, ARID4B, PTPRE, PNPLA8, SNF8, LSM7, NCBP2, GNG2, EIF5A, RBL1, CRIP2, RPL12, SLC25A6, SUCLG1, NXPE3, PSME2, FUNDC2, CCND2, PITPNC1, OGFRL1, TCF7, LPIN1, IFI44L, ZFAND2B, DGKZ, HLA-A, GAR1, PRRC2B, ACIN1, KIAA0040, DECR1, CHD3, NDUFB8, DAD1, CCNG1, GGNBP2, TAF3, WDR74, UBA6, ITGA4, ZNF682, BCL11B, ATP6V1F, NSMCE3, HOOK3, DDX39A, PPP3CC, NMI, PGK1, SRM, ZNF26, EIF4E2, CFAP36, MT-CO2, KRAS, IRF7, SLC16A7, POM121C, DDX5, TRAF1, MRTO4, BUB3, GSPT1, CBLB, RASAL3, DDX21, BSG, INPP5D, CFDP1, SFSWAP, TRMT112, SLC9A3, TMEM126A, ZNF169, CCNDBP1, PHB1, NBDY, EPS15, SLC39A4, CCT5, DENND4A, ECHS1, NRDC, METTL5, CCS, FIBP, PASK, RBBP6, NASP, PLK3, NUCB2, KPNA3, LPIN2, YY1, CALR, CLIC1, GSTP1, ARHGAP9, PABPN1, DARS1, ANKRD12, SNRPD1, SESN1, GLUD1, ZFR, ARHGAP15, S100A4, TNIK, OAZ2, TRAT1, RBM48, PRKCH, TNFRSF14, GLIPR2, JUNB, CARD16, RIPK2, M6PR, NUDT16L1, SLC25A26, NEMF, APOL6, TOM1, ERLEC1, POLE4, RTF1, SSBP4, TM9SF3, GBP4, MRPL55, TOR1AIP1, KLF11, ATAD2, PLEKHO1, AFF1, DNAJA1, KLF13, ARL8A, IKBKB, LTBP3, POLR2L, LGALS1, KNOP1, THUMPD2, SYDE2, IRF3, RACK1, HNRNPU, COA4, PACS1, CNTRL, ATL3, ANXA2R, STAT6, RNF4, PPP1R15A, UBE2A, NDUFAB1, CACUL1, UBE2G1, LINS1, CENPX, ARPC4, SOS2, PKM, NSMCE4A, CIRBP, STX10, KPNB1, KDSR, RAB22A, TAF7, EIF4EBP2, HSPH1, EEF1A1, TSR3, ARMH1, WDR36, ERCC6L2, PREX1, TNKS2, MXRA7, HNRNPF, DDA1, NMD3, PDK1, BTF3L4, YPEL2, RBMS1, TRAPPC6A, EIF4G1, MT-ND4, NAP1L5, LCLAT1, JOSD2, FBXO11, RAB7A, MYO9B, NUMA1, CCDC82, SYNE2, MAP3K8, WBP11, GTF3A, PILRB, ARL4C, ASPSCR1, TSNAX, CHCHD5, CLIP1, NELL2, RTN4, MT-CO1, RC3H1, PEPD, HAPLN3, AFTPH, MMGT1, CIMAP1B, DGUOK, CMTM3, MARCKSL1, KTN1, TAMALIN, ELK4, ATM, RPS19BP1, CSNK1G2, EIF4B, CYRIB, EIF3M, AZIN1, NRGN, MCUB, CWF19L1, RPLP1, CLPP, TTN, ERO1A, TXNL4A, HDDC3, MAFK, PAG1, MPLKIP, SELL, CD46, NFE2L2, NCF1, BICDL1, CTNNAL1, THYN1, MDM2, SIRPG, TMEM205, RPS3A, BRI3, TOMM22, MAP3K5, EMC3, GPX4, EBPL, DCTPP1, SELENOW, ISCU, MZT2B, PPP1CA, IDH3G, LSM14A, DDX60L, MEX3C, CEP120, OLAH, RBM14, RBMX2, IPO7, CCT8, PLAC8, LGALS9, NIP7, TMED3, KRIT1, FAM168B, RAD1, C22orf39, YWHAH, TMEM183A, TAPBP, TMEM160, METTL26, CDK10, PIN1, FAS, RPL18A, RPAIN, TOMM20, AKIRIN1, SIAH2, BCLAF1, ITM2B, POP5, DNAJB11, BRD2, PRMT1, SF3A2, YBX3, PDCD4, PSTPIP1, CTSC, ESD, S100A9, UQCR11, SEC22B, UBE2E3, ZMAT3, ID3, DEDD2, EIF1AX, ATRX, UQCR10, HIVEP2, TOGARAM1, GIMAP2, PSMB6, HLA-C, SNRPE, IFT38, AKIRIN2, GNPDA1, BNIP3L, SFXN1, REXO2, MRPL52, LYAR, ATP6V1G1, PRDM2, NAAA, MT-ND4L, BCL3, TRIB2, RAB8B, ARPP19, SAT2, RPS15, NR3C1, IDI1, SRSF4, PDCD6, RRP7A, EID1, CD53, TRIM22, KLF6, DNAJB1, EXOC4, SEPTIN7, UMAD1, ITPRID2, PMM2, RASSF1, EMP3, ATP5ME, DTNBP1, LONP2, JARID2, MIS18BP1, ELF1, ARPC2, GBP1, DYNLT3, PDCL, ARHGEF1, NAPA, NUDT21, HAUS6, SEC22C, CBX4, PLSCR1, ECE1, CDK13, HNRNPA0, NOC2L, WDR13, ZDHHC6, CD84, BCL7A, AURKAIP1, DHRS7, XAF1, RRP15, SP100, BTF3, TSPAN3, FAM204A, GCHFR, PTPN4, GOLGA8A, ABCF1, DAZAP2, SIGIRR, EIF4A1, SNX4, TPR, SRSF11, SLBP, ATG3, KDELR2, CREM, SH3BP1, NACA, IL32, CTSS, IMP3, GNPTG, OAS3, RNF125, FKBP8, PDIA4, RPLP0, GBP2, SNIP1, TMEM192, MED23, FAM120A, ARPC5L, EVI2B, RFLNB, PIK3IP1, SYTL1, TSPO, HEXA, CCDC85B, HNRNPK, EIF3A, COPE, MAP2K2, ITGA6, NELFCD, RPL14, MPHOSPH10, IVNS1ABP, RRAGC, SPG7, YBX1, NUP160, TAPT1, CNPY2, TBC1D10C, SUMO2, RPSA, SDF4, SCAND1, POR, DYRK2, AKR1B1, MORF4L2, NCOA7, ZNF274, PNO1, RPIA, SLC25A36, CHMP1B, CD63, HLA-F, PDCD2, ARFGAP3, PARP10, GNB1, TRAF3IP3, CSTF1, NDUFA5, IL21R, ZFP36L1, SH3GLB2, UBE2H, DCK, TMEM243, GADD45B, UQCRC2, DNMT3A, BCCIP, CD3E, SLC2A3, HDGFL3, CNOT11, ZNF160, BOD1L1, ACTR3, NHP2, CHST11, PYHIN1, PRKDC, HRH2, MTPN, BAZ1A, ACAP2, CD74, KMT5A, MAPKAP1, ATXN1, RLIM, MECP2, ASH1L, CFL1, SUCLG2, NUTF2, HNRNPA3, BLOC1S1, STX16, SMARCB1, DCXR, BST2, ENY2, HDAC4, SHKBP1, SHFL, ELK3, ENO1, VAMP2, CD4, ICOS, QKI, CDC37L1, MLLT3, ABCC1, SDHAF3, GLIPR1, RFNG, SERTAD1, CHPT1, RPL37A, S100A8, HBP1, PRMT2, SMG1, FAM184B, FLNA, ATP5MF, NMRK1, N4BP2, SPATA13, PCSK1N, TMEM42, PSMB8, REEP5, PSMB3, CRLF3, CD2AP, PMF1, DEK, IFI6, MPRIP, SLC37A3, TAF1B, UBE2Q1, SEPTIN6, RICTOR, BAX, ARK2N, MCRIP1, PGAP6, ANKRD44, MBD3, OARD1, HPRT1, CTSD, SLA, RUNX3, LARP1, SNRPN, MIEN1, PSMC5, IGF1R, USP34, LMNB1, RBM17, CREBRF, RSAD2, DDHD1, MNT, VIM, ICA1L, CHRAC1, G3BP2, ARHGAP30, ERI3, CCDC47, SEC63, HLA-DRA, CYBC1, CERS6, TNFRSF10A, UTRN, LRPAP1, DUSP8, RAC2, RPL7A, ATP5F1A, PHF11, LUC7L3, PKN1, UBAC1, SDHA, NR1H2, CD99, FNTA, PSMG4, STRAP, RRS1, RPL4, MBD5, CTLA4, TCP1, RNF145, TARDBP, CHID1, CCT2, STAT5B, VPS13C, CTDNEP1, GALNT1, MT1X, ZNF281, MAP3K3, RNF6, NOP16, FYTTD1, GXYLT1, SYPL1, NUCB1, SRSF1, SKIL, MTIF3, ABRAXAS1, APPL1, ETV6, SEPTIN9, COL6A2, NCOA4, ADAMTS6, CCDC69, COA8, UBE2J2, METTL4, SF3B5, EIF4A3, SSH2, RRAS, CAPN2, TAOK3, HSPA13, P2RY8, CCNH, GAPDH, CORO7, YDJC, LBR, RIC3, NTMT1, CHURC1, HERPUD1, RPS6KA5, DMGDH, EMC10, NDUFS3, COIL, CRYZL1, LGALS3BP, CLNS1A, PRNP, GOLGA8B, TMBIM4, CELF1, USF2, PHC2, EHBP1L1, PRPF38A, PIGH, SMARCC2, PPP1R2, ADSS2, RNPEPL1, ARRDC2, CNOT4, BRK1, PIM2, RPS27L, VIRMA, AKR1A1, PNPT1, CLSTN1, TUBB4B, ATP2A3, CCDC88C, APOL3, PAXX, LRRC8A, TSEN15, TOR1AIP2, PIK3R1, TATDN1, LMAN1, CD164, GIMAP4, AGPAT5, TPGS1, CCDC137, SNN, VAV1, ZDHHC5, ANAPC16, TRIM56, MTMR9, THAP2, DUS3L, LSM4, CHD1, SEC23A, AGO3, COG3, PARP1, SRRT, COX6A1, TAF4B, UQCC2, DUSP22, WTAP, MIB2, TRIM44, NDUFB7, PPTC7, CTSA, IRF9, TRIP12, POLR1F, TENT5C, ATP5PD, CALM2, MT-ATP6, COX19, TRMT6, ZBED5, AP2S1, SEH1L, ZC3HAV1, SPTBN1, SRI, RPL19, AIP, POLR1C, SNX9, ADD1, MXI1, SLC35H1, SUB1, ASB8, KDM6B, TXN, EIF1B, ZNF101, STK10, HADHA, ABRACL, SCPEP1, HEATR1, LSM10, CDKN1B, OGFOD3, OPA1, GNAQ, MARCHF9, PHF14, CARD8, FAAP20, SLC39A3, CARS1, PPP4R2, SERF2, GIMAP7, GADD45A, ARLN, ATP5IF1, ZCCHC2, CSGALNACT1, RPN2, CLN5, MZT2A, UPP1, C11orf24, JMJD1C, GABARAPL2, RSBN1L, AP1G1, STING1, PTPN1, SPINT2, SOD2, RTRAF, ATOX1, SRGN, TIMM13, USP22, ME2, PPP1R18, MAF, TAOK1, DUS1L, ABCA1, CCNI, VEGFB, WAS, IFITM2, EHD4, SNRNP70, MX2, DTD1, MAPKAPK5, PNKD, BEX3, PNISR, SLC25A3, SLC35F6, STAG1, PPT1, CENPK, GNL1, PGLS, TMBIM6, TRAPPC3, ARID5B, ELOB, SELENOH, MOAP1, DHX15, NDFIP1, SH3BP5, ZSWIM7, ARHGEF6, SUPT20H, BTN3A1, FAM174C, MICOS10, CD40LG, SLC39A10, HEBP1, SSU72, GAPVD1, PBX2, OGT, THADA, ACTN1, PRKCA, EPHB6, ITPR2, RPS6KA3, TBC1D5, SYNJ2, LY6E, PHF20, CFLAR, GKAP1, SH3YL1, TTC14, TMEM50B, CALM3, SAR1B, PRELID3B, CCDC124, CD47, KLF9, DDOST, WDR33, ASAP1, NOM1, PSMF1, MLLT6, SNRPB, ARL4A, GABARAPL1, ARPC3, KDM4B, DBNL, ARB2A, MTHFD2, PHF1, RRP1B, CCDC88B, H2AC20, DPM2, FXR1, PRPF40A, NABP1, FABP5, ZBTB20, ZNF33A, SMC3, TMEM248, NDUFS5, MIA2, USP10, TMEM14B, ADK, ATP2B4, ZAP70, HNRNPA2B1, NICOL1, SLC7A5, MRPS12, HAGH, NPIPB5, NOL11, TNFRSF25, HCFC1, HSPD1, STMP1, ZFY, SDF2L1, KIF20B, ULK1, TRIM23, RCN2, CSNK1D, SEC11C, FAR1, COPA, PTPN2, RPL34, CGRRF1, CMTM7, HELZ2, NAA30, ZNF414, HMGB3, RGS14, ADIPOR1, DDX46, POLR1E, ERBIN, CHLSN, EIF3I, BCL9L, DDX50, CASP8, EEF2, CNP, CLDND1, SNX1, ZNF638, ZNF652, PMPCB, HSH2D, YME1L1, ZBTB43, TMEM18, DHX40, SUN2, BEX5, LGALS8, MIDN, RPS14, AP3M2, ANKRD49, CD27, MOB4, ING5, RAN, GPATCH2, ZNF32, GRHPR, ANKH, ANAPC5, CSNK1E, UBE2S, HNRNPH1, PRKCQ, CDS2, STAT3, RBL2, EXOC7, NDUFA9, NRDE2, ARID4A, DOCK8, NFU1, H1-2, SHARPIN, NAA16, TADA3, RPS6KB2, TRAF4, TRIM28, TUBA1C, RASSF5, CYTIP, SLC38A1, DNAJC7, ZNF766, MVP, LEF1, ITGB1, MRPL48, FAM111A, DDX39B, KRI1, HSPB1, ADRM1, AIF1, RAD21, SLFN12L, CEP20, TBCB, FKBP2, LAMTOR1, INPP5K, DDX3Y, SMU1, STOM, P4HB, MALT1, PTMA, ATP11B, POLR2J, ANAPC11, PELI2, CAPN7, DPP4, SMARCC1, IL10RA, SCGB3A1, RIOK1, RPL8, RPS6, TAP1, RIPOR2, PSMD6, CDKN2D, DHFR, LMBR1, COX6C, THOC1, CARS2, PTOV1, ERCC6, HNRNPA1, CCDC91, S100A11, YPEL3, TMUB1, LAMTOR4, PPBP, WDR45B, FBL, EXOC6, YEATS4, HMBOX1, TOPORS, SLC75A1, TCF3, HLA-DPA1, DIP2A, PIGK, RAB27A, RPL36AL, SCP2, GNAI2, MT-ND2, LRRC58, ANTKMT, CNOT6L, NDUFS8, RIF1, TRIM14, BCL2A1, RPL10, MTMR14, ZFYVE28, TM2D2, CYCS, BNIP3, UBB, R3HDM1, HSPE1, UTP25, TASOR, C16orf54, GPR174, SERPINB1, CASP1, RPL35A, RGCC, NUFIP1, PARVG, CARD11, TTBK2, ZBTB38, NUCLEOLIN, STAG3, SPG21, RGS1, IFNAR1, SEC62, GMCL1, RBM28, TACC3, CCZ1B, MRPL54, DOCK2, MOB2, GUK1, GTF3C6, EEF1E1, CSK, RELL1, TNRC6C, ST8SIA4, H2AX, PUF60, RPS13, CEP95, CYBA, RILPL2, TKT, ZNF639, TRAPPC10, WDR43, RNF114, CYB5R4, RAP2B, OSTC, H1-3, TNFSF8, MAGT1, ATP8B2, VPS51, CANX, OTUB1, CSRNP1, HCLS1, STAT2, ZMYM5, RBM38, HLA-B, PLD3, ALKBH5, YRDC, FOSB, CFL2, ANKRD11, EPB41, WDFY1, PDE4B, TACC1, AAK1, LTA4H, TOE1, RLF, NFIC, MED8, C9orf72, UTP3, TENT4B, B4GALT1, PPP2R2D, POLR3E, FNBP4, TSPYL2, C15orf61, RPS3, NOSIP, NUFIP2, NFIL3, ICE1, PTP4A1, CD3D, SELENOK, TTC39C, TNRC6B, RNASEH2C, G3BP1, GIMAP5, UBE2B, RNF149, ELP5, KAT6A, SAFB2, CENPV, MAPKAPK2, RNF10, SHLD1, ACTG1, ARL6IP1, DBI, PHACTR2, ELMO2, ATF4, PIM1, ADNP2, GTF2F2, PCBP1, GLTP, PSMB10, EEF1B2, KLHDC2, HSP90AA1, LNPEP, APRT, PSKH1, SNRNP48, NPAT, CHD4, SMARCD1, MAEA, VDAC1, TUBGCP5, ACYP2, ZEB1, RPL29, MYH9, GPR65, IRAK4, AUP1, LSM3, ARHGAP4, COL9A2, TSPAN17, REC8, RER1, CRELD2, UQCC5, PPP6R3, TMEM41B, NELFE, LDLR, EIF3D, SRRM1, KDM2A, PDIA6, TAGLN2, UBE2F, MRPS34, CD320, KAT6B, TUFM, LAMP3, DNAJC4, BBIP1, UBLCP1, ARHGDIA, RNF38, RSAD1, CD28, FXYD7, SNRPD3, IFITM3, NDUFB6, CALCOCO2, RBM6, IFI16, ZNHIT6, PURA, FOXN3, SKAP1, IQSEC1, MT-CYB, ARHGDIB, TMX4, GLG1, TUBA1B, DPP7, CUL2, ATP6V0E1, C1orf52, NUS1, LETMD1, STX17, ADTRP, TIMM8B, PLCL2, SH3BGRL, GORASP2, NAIP, GTF2I, ANXA6, ATP2B1, EEIG1, GLS, CDC26, LDLRAD4, SFT2D2, SF1, KLF12, LDHA, NDUFB2, ABHD14A, SPPL2A, HMOX2, EPHX2, BTG1, GPBP1L1, NKAP, MAT2A, NDUFS2, NECAP1, ARGLU1, NDUFV1, NDUFS6, GMEB2, NLRC5, L3MBTL3, SNRNP200, PRXL2A, PER1, RBX1, BRD7, MCPH1, SSR4, HIPK1, DCP1A, APBB1IP, ACAP1, BBX, AK6, BTN3A2, POLR2E, PTPN6, PCED1B, CGGBP1, LCP2, NOP56, C10orf143, HMGN1, HDDC2, HMGB2, GNPAT, TEC, HPS4, CASP4, CRIP1, FCHSD2, TIAM1, SLF2, IST1, USP9X, NDUFV2, CXorf38, SHISA5, RANGAP1, ORMDL1, B9D2, DOCK9, PPP1R35, TUBB, PDE3B, SH3GLB1, ZNRF1, HNRNPL, NFATC2IP, WDR83OS, MYCBP2, BRD3, RHOB, HIF1A, ANXA1, LUC7L, STIM2, PNKP, EVL, MACF1, PKIA, SCML4, RESF1, SUSD3, PLCL1, PHF12, UBL5, ADAM10, THUMPD3, DOCK10, SHOC2, SH3KBP1, SYTL3, KDM5D, ANXA11, JUND, PRXL2C, ELP6, VOPP1, IRF2BP2, GALT, KIF2A, TESPA1, TMSB10, MSH6, MYDGF, COTL1, PARP11, SMIM7, PSMB9, NARF, IKZF3, R3HDM2, STUB1, CDC42SE2, EZH2, SYNJ2BP, NDUFAF8, SPOCK2, MX1, CCZ1, SULT1A1, RBM23, MAP4K4, KLRB1, WIPI2, CDK11A, UBASH3B, S1PR4, CD52, CLK1, LPGAT1, RUNX1, REX1BD, PLIN2, OSBP, RBFA, CKLF, NUP50, PAICS, NAE1, NR4A2, EIF3J, LRCH4, SYNE1, THUMPD1, ACYP1, UBE2L6, GABPB2, VPS26A, PHPT1, NDUFA1, ERAP1, NARS1, LCK, HINT2, FBXO3, RNF167, CNDP2, ZMAT1, SELENOM, MRPL40, SLIRP, TTC3, STARD10, PDCL3, LMBR1L, RYK, SRFBP1, ATP5PB, GIMAP6, RYBP, SRSF7, GOLM2, MSMO1, RASGRP3, ADAR, MCFD2, DTX3L, UXS1, ARL2, YLPM1, SEM1, NPC2, TMEM208, CHMP2A, TPM3, MAPK1IP1L, MGMT, ID2, FAM133B, IP6K1, ATG12, PPIF, FERRY3, CBX5, MAX, NAMPT, EIF5, RSBN1, SUPT4H1, STAT1, NAXE, MAFF, NLRP1, ASNSD1, WBP4, H2AZ2, ST3GAL1, STX11, ARHGEF3, LRRC75A, TGFB1, EIF3L, AIDA, RWDD4, NSG1
